Source: Rummagene, which extracts columns of genes from supplementary tables. Genes are given as human symbols even where the study used another organism, and not in the table's order.

Genes (94): SLC17A3, VSIG4, RARRES1, MIOX, THBS2, MAP7, COL1A1, LYZ, CLTRN, SLC5A10, HMGCS2, SLC16A9, BBOX1, UGT2A3, SLC6A3, BTNL9, SLC6A19, ALDH1L1, SLC5A8, SLC22A12, SLC22A6, NAT8, LUM, PCK1, JCHAIN, SLPI, CCL21, C1S, CYP4A11, SLC13A1, CDCP1, DDC, CUBN, C1QB, GLYATL1, ALPL, TNFAIP6, KRT19, MDK, PLTP, REN, AGXT2, CLDN2, CCL18, MMP7, SLC6A13, FMOD, SLC17A1, IGFBP1, SLC16A12, SCGN, APOM, SERPINF1, CYBB, HAO2, SLC27A2, C1R, GSTA1, FMO1, TGFBI, AGMAT, SLC22A2, CD163, SLC6A18, AGTR1, SLC5A12, BHMT, SLC22A11, PDK4, PPP1R1A, GFPT2, LBP, C2, CA4, SLC5A1, ALDOB, MMP9, NPR3, SLC17A4, SAA2, NEFL, SLC3A1, SAA1, LAMB3, MGAM, SLC34A2, SLC10A2, FCGR3A, GATM, LRP2, UCHL1, ACE2, MAPT, STEAP3
Column: Table_2.csv--id
Caption: prognostic values, and 89 genes were found to be related to OS time ( **Supplementary Table 2**)  The results of univariate Cox regression for 94 DEGs in ccRCC cohort  Click here for additional data file

Genes (67): CRISPLD2, DNASE1, CREB5, TLR7, MAPK3, DYSF, BST1, S100A12, TECPR2, ATG7, ITGB2, HPSE, FCAR, LILRB2, MAPK1, F3, SLC22A4, CYP4F3, PIK3CA, FPR2, MPO, CPPED1, RIPK1, AKT1, SIGLEC5, MME, TLR4, CXCR1, CTSG, SLC25A37, ENTPD4, IRAK4, CLEC6A, HMGB1, SELP, ELANE, KCNJ15, TNFRSF10C, KCNN3, CEACAM3, ALPL, CXCL8, FCGR3B, CSF3R, IL6, RIPK3, IL17A, FPR1, SIGLEC14, AKT2, ITGAM, IL1B, PTAFR, MTOR, CD93, PADI4, SELPLG, MGAM, TLR2, CSF3, TLR8, G0S2, TNF, CXCR2, MMP9, PDE4B, CYBB
Column: Table_1.csv--Unnamed_0
Caption: with a false discovery rate <0.05 and |log2FoldChange| >0.5 ( Figures 1A, B , **Supplementary Table 1**)  The differential expression results of NET-related genes in TCGA-KIRC dataset  Click here for additional data file

Genes (42): MTOR, DYSF, MMP9, CLEC6A, SLC25A37, TNF, PIK3CA, HPSE, CSF3R, CYP4F3, TLR8, FPR1, MGAM, TECPR2, SIGLEC14, SELP, MPO, CPPED1, DNASE1, PADI4, G0S2, SELPLG, CSF3, CEACAM3, ENTPD4, CD93, CXCL8, AKT2, PTAFR, CYBB, MME, KCNJ15, ITGB2, F3, ITGAM, IL6, TNFRSF10C, RIPK3, LILRB2, TLR2, TLR7, CREB5
Column: Table_1.csv--sign

Paper: PMC9813599
